Paper: PMC12580008
Gene lists read by software from the paper's tables and supplementary files (Rummagene). Names were converted to human gene symbols, whatever the organism studied; row order is not kept.

Column: IJU5-8-578.nxml-TABLE_1-Gene
Genes (10): STAT3 PTPRO CTNNA1 BRD4 PTEN CBL KMT2D RAD54L SPEN STK11
